Paper: PMC8610562
Gene lists read by software from the paper's tables and supplementary files (Rummagene). Names were converted to human gene symbols, whatever the organism studied; row order is not kept.

Column: main.nxml--Transcription_factors
Caption: SAA1, NFKB1, and TNFAIP3 were selected based on the intersection of the three methods (**Table. 3**)  Hub genes identified by the 3 centrality methods (maximal clique centrality (MCC), degree, and subgraph)IL6CXCL8CXCL1CCL20CXCL2CXCL3IL1BIL1AMMP9CXCL5CSF3ICAM1IL1RNCSF2PTGS2SAA1NFKB1TNFAIP3
Genes (10): CSRNP1, PLSCR1, GRHL3, FOSL1, SNAI1, ZNF267, RELB, OVOL1, ZNF750, BMAL2

Column: main.nxml--Kinases
Genes (10): IKBKB, SRC, TBK1, IRAK2, RIPK1, EGFR, PAK1, CHUK, FYN, LYN

Column: main.nxml--Cytohubba; main.nxml--CytoNCA-Subgraph
Genes (19): NFKB1, IL1RN, TNFAIP3, CXCL6, CXCL2, IL1B, CSF3, MMP9, IL1A, CSF2, CXCL5, CCL20, IL6, CXCL3, PTGS2, ICAM1, CXCL8, CXCL1, SAA1

Column: main.nxml--CytoNCA-Degree
Genes (19): CXCL3, CXCL8, ICAM1, CXCL2, IL1RN, IL6, CCL20, PTGS2, IL1A, MMP9, PI3, NFKB1, IL1B, CSF3, CSF2, TNFAIP3, SAA1, CXCL1, NFKB2

Column: main.nxml--Common_hub_genes
Genes (18): CXCL2, CSF3, NFKB1, IL1A, SAA1, IL1B, PTGS2, IL1RN, CXCL8, MMP9, ICAM1, CSF2, CCL20, CXCL1, IL6, CXCL3, CXCL5, TNFAIP3

Column: mmc2.xls-Table_S1-Upregulated_DEGs
Caption: Supplementary tables
Genes (139): PDZK1IP1, TLCD1, MICAL2, NLRP1, CCL20, TUBB4B, PLAUR, ZBED2, MRGPRX3, SH3KBP1, SPRR2E, NFKBIZ, CXCL3, SAA1, SPRR1A, TNC, CSTB, PRELID1, BPGM, IL6, GJB2, IL32, KYNU, NFKB1, SAA2, IKBKE, SH3RF2, CXCL2, ALDH1A3, PI3, FEZ1, COXFA4L3, SERPINB8, RAB11FIP1, INHBA, TGM2, CXCL1, NEURL1B, DUSP4, HSD11B1, IL1RN, PTAFR, CCDC9B, TUBA1A, MMP9, FSTL3, ANXA1, LAMC2, S100A9, RFTN1, IGFBP3, IL36G, EFHD2, TNFAIP1, NCF2, SEMA7A, IL7R, CDC42EP2, BIRC3, CXCL16, BCL2A1, SMTN, SUSD6, S100A12, ARHGEF2, IFI27, HBEGF, TMEM132A, MAP3K8, EDN1, KRT23, WWC1, IL1A, GTPBP2, TGM1, OTUB2, RIGI, CXCL6, FST, ADAM8, TINF2, PGLYRP4, LIF, FXYD5, TUBA1B, TNFAIP3, TNIP1, SERPINB1, SDC4, XDH, HMOX2, TGFA, ICAM1, SPRR2A, TFPI2, ZC3H12A, CORO1A, MAFF, COL12A1, VNN1, F3, TUBB3, RHCG, PDGFB, TNFRSF10A, SPRR1B, RND1, IVL, PML, C1QTNF1, CRCT1, S100A8, SPRY4, KRT6B, CSF3, CSF2, EHD1, PLAU, SQOR, GBP5, PTGS2, FAM167A, TYMP, CTSC, SPRR2D, CXCL8, SLC6A14, NCCRP1, CXCL5, IL1B, ELOVL1, TUBA1C, BID, ANXA3, CSRP1, SLC11A2, MX2, NFKB2, SERPINB2

Column: mmc2.xls-Table_S1-Downregulated_DEGs
Caption: Supplementary tables
Genes (47): KRT15, VAV3, SLF2, GPNMB, AQP3, EPHA4, SPTLC3, GULP1, LY6D, TCF4, ALDH3A1, IRAG2, PROS1, FYB1, TMT1A, ZNF488, MYLK, NANOS1, CREG2, SELENOP, IFITM10, DUSP10, CYBRD1, PDCD4, MXRA5, PCDH7, CTDSPL, CD109, MTUS1, GCLC, CTSH, IL6R, ENDOD1, FKBP5, DBP, PALMD, MAF, TIMP3, MAP7D2, NID1, OLFML2A, PPARGC1A, FAT2, TSC22D3, CXCL14, DST, NR2F2
